Paper: PMC6947816
Source: Rummagene, which extracts columns of genes from supplementary tables. Genes are given as human symbols even where the study used another organism, and not in the table's order.

Column: mmr-21-02-0744.nxml--Name; mmr-21-02-0744.nxml--Gene
Caption: the present results, TCGA database, the GEPIA tool, and the HPA database were employed. **V**  Validation of the top ten hypermethylation-low expression genes in TCGA databaseCREBBPSMAD3MCCVIMATXN1CAV1FLNAMAP3K14PRKCBFHL2
Genes (10): ATXN1 CAV1 CREBBP FHL2 FLNA MAP3K14 MCC PRKCB SMAD3 VIM
